Gene lists read by software from the paper's tables and supplementary files (Rummagene). Names were converted to human gene symbols, whatever the organism studied; row order is not kept.

Genes (6): CAT, GAPDH, GPX1, PCNA, PRDX6, SOD1
Column: v1.xml-Table_3-Gene

Paper: PMC13763326
